Paper: PMC4060418
Gene lists read by software from the paper's tables and supplementary files (Rummagene). Names were converted to human gene symbols, whatever the organism studied; row order is not kept.

Column: v1.xml-Table_1-Gene
Genes (8): SDHD, SDHA, SDHB, VHL, SDHC, RET, SDHAF2, MAX
